Gene lists read by software from the paper's tables and supplementary files (Rummagene). Names were converted to human gene symbols, whatever the organism studied; row order is not kept.

Genes (83): AAGAB, ALAD, ALDH3B2, ANKRD30A, AP3B1, ASB8, BAIAP3, BCL2, C5orf15, C9orf152, CACFD1, CCDC191, CCNG2, CERS4, CHN2, CLBA1, CMBL, COMMD10, COQ5, CREB3L4, CSNK1A1, DAZAP2, DNAJC12, ERBB3, ERI2, ESR1, FAAH2, FAF2, FAM120AOS, FAM171A1, FBP1, GATA3, GLUL, GOLGA1, GPR160, HSDL2, IFT54, INPP4B, KCNJ11, LFNG, LRRC56, MISP, MLPH, MOAP1, MSL3, MSX2, MYLIP, MYO5C, NPNT, NUDT4, ODR4, P4HTM, PEX19, PEX7, PGGT1B, PIH1D2, PTPRT, RALGPS2, RASEF, RBM47, REEP1, RET, REXO2, RIIAD1, S1PR2, SLC22A23, SLC44A4, SMCO4, SMIM14, SPOPL, TJP3, TMC5, TMEM62, TMEM63C, TOX3, TP53INP1, TRIM62, TTC22, TTC39A, TTC7A, WWP1, ZNF552, ZNF587
Column: OncolRes-34-70793.nxml-Table_1-Target

Genes (28): ARFIP1, CAGE1, CDC20, CETN3, CFAP69, CHEK2, CPEB4, CTPS1, DPH2, ECE2, FBXL17, FBXO8, KATNA1, LAMTOR3, LMNB2, MFSD2B, MTHFD1L, PGAM5, PLK1, PNO1, RBM28, RTKN, SMG5, SUV39H2, TICRR, TRIM23, UTP4, ZDHHC18
Column: OncolRes-34-70793.nxml-Table_2-Target

Genes (57): ABLIM3, AHNAK, ALDH6A1, ALOX15B, ANKRD30A, ARHGAP35, ATG2B, ATOSA, BBOF1, CERT1, CROT, CTNNA1, ELOVL5, ERGIC1, FUT8, FYCO1, GALNT10, GHR, GLUD2, INPP4B, IVD, LIMA1, LYRM7, MAN2A1, MAP3K1, MCCC2, MTARC2, NDFIP1, NEK5, PAFAH2, PDPK1, PHF8, PIP, POLK, RAB27B, RAB30, RABL3, RANBP3L, RBM47, SCP2, SEC23IP, SH3BGRL, SIDT1, SLC38A1, SYT9, TMBIM6, TMEM135, TMEM192, TMEM25, TMEM39B, UBR1, UEVLD, YPEL2, ZFYVE16, ZNF597, ZNF844, ZNF91
Column: OncolRes-34-70793.nxml-Table_3-Target

Genes (51): ABLIM3, ACADSB, ADCY1, AHNAK, AKAP10, APBB2, ARSG, ATOSA, ATP8B1, BBS4, BCL2, BECN1, BRD8, CACNG4, CELSR1, CGN, CLSTN2, CNTD1, CROT, ERBB4, ESR1, FBXO36, FNIP1, FSIP1, GASK1B, INSYN2A, LRBA, MAGED2, MAPT, MAST4, MINDY1, MNMIP1, MRTFB, MS4A8, NUMA1, PGR, PREX1, PTPRT, REEP5, SEC14L2, SLC19A2, STC2, STH, SYTL5, TADA2B, TBC1D9, THSD4, TMEM161B, TMEM229B, USP30, WDR19
Column: OncolRes-34-70793.nxml-Table_4-Target

Genes (37): ACOT4, ANKMY1, ARFIP2, ARHGEF38, COPZ1, DALRD3, EFCC1, ELP2, FAM114A2, GALNT10, GALNT6, GIN1, GMPR2, GOLM1, GPD1L, HEMK1, HGD, NAT1, NOSTRIN, PNPLA4, PTGER3, RABL3, RHBDF2, RNASE4, RUNDC1, SIDT1, SKP1, SLC39A9, SLC7A8, SPOP, SRARP, SUCLG2, TENT5C, TMBIM4, TMBIM6, TSPYL1, TTC36
Column: OncolRes-34-70793.nxml-Table_5-Target

Genes (25): ACVR1B, ADPGK, ATP8B1, BCDIN3D, CDYL2, CERS2, CERS6, COG2, CRNKL1, FEM1C, GALNT7, GSTCD, LARP4, LRBA, NEK5, OTUD7B, PIGM, PLEKHF2, RAB27B, SLC10A3, SLC19A2, SLC39A6, SUCO, WWP1, ZNF217
Column: OncolRes-34-70793.nxml-Table_6-Target

Paper: PMC12848662
